Paper: PMC12129510
Gene lists read by software from the paper's tables and supplementary files (Rummagene). Names were converted to human gene symbols, whatever the organism studied; row order is not kept.

Column: medi-104-e42596-s001.xlsx-Table_S3-eQTL
Genes (92): LRP12, CRISP3, ZGLP1, XRRA1, HIKESHI, NWD2, DPYS, ZNF19, CAMP, EZR, ITGA2, COL5A3, MMP8, LIN28B, TXNL4B, WLS, LCN2, HSD17B14, OLFM4, MFF, ARHGEF7, LARP7, GREM2, HEY1, CCDC81, KLF13, B3GALT1, DBP, SYTL2, PLA2G4C, LTF, IZUMO1, CARD8, CHIT1, DHX38, BPI, CEACAM6, ARAP2, PHLPP2, IL7, ANKRD44, RSPH3, FUT2, ZC2HC1A, DOCK1, POLR2J, ZNF114, ZDHHC7, DTHD1, FMN2, TAGAP, DHODH, PMFBP1, CHRDL2, RAB6A, OLR1, ATXN1L, PLCL1, BPNT2, UBL5, FUT1, GBP6, PGM2L1, KIAA0513, SPHK2, SULT2B1, HACE1, SUCLG2, SPACA4, SLC19A3, MARVELD3, ANKRD10, RASIP1, AP1G1, HPR, HP, C10orf90, CA11, NTN5, COL4A3, TCN1, MOCS2, ING1, SACK1E, MAMSTR, COL4A4, RNF169, ABCA13, ZNF326, PKIA, ZNF559, ELOVL4

Column: medi-104-e42596-s001.xlsx-Table_S3-CI
Genes (288): ZP4, FZD6, TMEM135, TMF1, PPAN, EOGT, HBEGF, CCDC81, ZNF19, ATXN1L, GNG12, AP5M1, CD14, COL4A1, EXO1, HSPE1-MOB4, C2orf66, SPATA24, HP, TMEM260, SCAF1, PENK, CUL3, GALR1, MYL10, IZUMO1, SF3B1, BPNT2, NTN5, HEY1, CRISPLD2, ZNF716, CCL20, PLD5, TIMM44, STMN2, SPHK2, FAN1, GLG1, DHX32, HPR, MZB1, MGMT, FAM124B, FUT2, ZC2HC1A, TMCO6, ZNF699, OTX2, NPIPB15, SLC23A1, TAGAP, IL7, CSRP3, DHODH, RHBDD1, FZD4, PRDM1, BCCIP, PLCL1, BAALC, NDUFS4, CHMP4C, CTH, ELOVL4, OLFM2, SDCCAG8, SLC19A3, CHML, KCNE3, CALB2, PURA, P4HA3, LAIR2, CCDC89, SLC4A9, ZNF644, RNF144A, ADAMDEC1, SOX11, MFF, PID1, PKN2, IGIP, CXCL9, CEP170, RASIP1, CDC20B, GBP1, ZNF562, LHB, PMFBP1, EBF3, HACE1, LRRC7, KMO, TYK2, TUBGCP3, P2RY11, GCH1, FCGRT, CRYBG1, POPDC3, TPD52, KLHL36, MYOD1, DBP, TPBG, DLG2, IK, PHKG1, CCDC198, DLGAP5, KTN1, CMPK2, TENT5A, CMTR2, TPBGL, RPL18, RUVBL2, RYR2, ZFHX3, VAC14, LRRC40, KCNC1, SYTL2, ME3, PGM3, SRSF11, UBA3, NUPR2, PROZ, TEX36, APBB3, HSPE1, USP10, PELI2, NEUROG2, EIF3G, IBTK, MOCS2, ARL15, BARHL2, ATP11A, CERS4, ANKRD10, COL4A3, IST1, HTATIP2, TXNL4B, ZNF821, RIMBP2, DYNLT5, CTHRC1, PGCKA1, GREM2, TAFA1, OPN3, ZNF559, ZNF23, SDR16C5, ZRANB2, WDR64, CGB2, HIKESHI, HTR1B, PKIA, CYSTM1, ACTR10, FH, VSTM2A, NDUFA2, TMEM126A, LRRC4C, GZMA, PROB1, PPAN-P2RY11, RNF169, RWDD2A, HSPB3, PRMT3, COL4A4, AP1G1, ARSJ, BOLL, GZMK, ATG14, FNDC1, RRAS, PSMD7, PFDN1, BCKDHB, OXR1, MRGPRX2, PGAP1, DOCK10, TEX29, CAMK2D, UROS, SCN9A, FBXO34, MRPS28, LDLRAD4, NAA30, TBPL2, DCSTAMP, CXCL13, FAM241A, CLMB, BAX, GLRX3, RPS11, CA11, CREBZF, GTF3C3, FGF21, MARVELD3, DBX1, ZNF177, TAFA4, LRRC8C, XIRP2, CCDC83, FANK1, SERPINE1, CXXC5, LAMP3, CHRDL2, NAV2, TM4SF20, WLS, EED, MAMSTR, SAMSN1, CHCHD7, SLC8A2, NYAP2, FUT1, DNER, TCERG1L, HSD17B14, FST, SPC25, ESM1, FMN2, RSAD2, ARL6IP5, GADD45A, TAT, RGS7, TMEM132D, RIMS2, UGT8, DHX38, ALPK1, PLAG1, B3GALT1, RAB20, TIFA, CUX1, PRSS23, NOSTRIN, EXOC5, SCN7A, MCF2L, ZDHHC13, CHCHD2, IRS1, NWD2, POPDC1, DAW1, SUCLG2, ANGPTL6, RPE65, DHRS9, ZNF317, KLF13, RSPH3, RFWD3, PICALM, CHRM3, GYS1, DCDC2C, ZNF559-ZNF177, TMEM126B, SPACA7, TTK, GPX8

Column: medi-104-e42596-s001.xlsx-Table_S3-analysis
Genes (46): SYTL2, ZC2HC1A, CCDC81, HP, RSPH3, DHX38, MARVELD3, SLC19A3, RNF169, ELOVL4, ZNF19, DBP, ZNF559, MAMSTR, HACE1, SUCLG2, COL4A3, B3GALT1, NTN5, PLCL1, KLF13, CA11, AP1G1, PMFBP1, DHODH, MFF, HSD17B14, HPR, IZUMO1, SPHK2, WLS, ATXN1L, CHRDL2, ANKRD10, GREM2, FMN2, FUT1, IL7, HEY1, TXNL4B, FUT2, COL4A4, RASIP1, PKIA, MOCS2, TAGAP
